Paper: PMC9773466 (part 3 of 4)
Gene lists read by software from the paper's tables and supplementary files (Rummagene). Names were converted to human gene symbols, whatever the organism studied; row order is not kept.

Column: 40478_2022_1494_MOESM7_ESM.xlsx-14_datasets-Unnamed_5
Genes (1565): AAGAB, AARD, AARSD1, ABAT, ABHD11, ABHD12B, ABI2, ABRACL, ACACA, ACAD9, ACAP2, ACBD6, ACLY, ACOT4, ACOT7, ACOT8, ACP1, ACP2, ACSL4, ACTN2, ACTR10, ACTR2, ACTR3B, ADAM11, ADAM23, ADARB1, ADCY1, ADCY2, ADCYAP1, ADD2, ADTRP, AFF3, AFG3L2, AIG1, AKAP5, AKAP6, AKT3, ALDH1A3, ALKBH6, AMDHD2, AMN1, ANAPC15, ANK3, ANKMY2, ANKRD30B, ANKRD39, ANKRD54, ANKRD55, ANTKMT, AP1S1, AP2M1, AP3B2, AP3M2, AP3S1, APBB3, APEH, APEX1, APOO, AQP11, AREL1, ARF5, ARHGAP20, ARHGEF7, ARHGEF9, ARL4C, ARL4D, ARL6, ARL9, ARMC8, ARMCX4, ARMCX5, ARNT2, ARPC1A, ARPC5L, ARPP19, ARPP21, ARV1, ASB2, ASB6, ASB8, ASCL5, ASH2L, ASMTL, ASPHD1, ASTN1, ATCAY, ATF7IP2, ATG7, ATL1, ATOH7, ATP1A1, ATP1A3, ATP1B1, ATP2A2, ATP2B1, ATP2B2, ATP5F1A, ATP5F1B, ATP5F1C, ATP5IF1, ATP5MC1, ATP5MC3, ATP5MF, ATP5MG, ATP5MGL, ATP5MJ, ATP5MK, ATP5PB, ATP5PD, ATP5PF, ATP6AP2, ATP6V0C, ATP6V0D1, ATP6V0E2, ATP6V1B2, ATP6V1D, ATP6V1E1, ATP6V1F, ATP6V1G2, ATP6V1H, ATP8A2, ATP9A, ATPAF1, ATRNL1, ATXN10, ATXN3, AUH, B3GALNT1, B3GALT2, B3GALT6, B4GALT6, B9D1, BABAM1, BABAM2, BASP1, BCAP29, BCAS2, BCCIP, BCL11A, BCL2L2, BDH1, BDNF, BECN1, BEND5, BEST4, BEX1, BEX2, BEX3, BEX4, BEX5, BFSP1, BLCAP, BMERB1, BMPER, BOLA3, BPGM, BRF2, BRK1, BRMS1L, BSCL2, BTBD10, BZW2, C11orf87, C12orf43, C15orf61, C16orf54, C17orf100, C18orf21, C1D, C1QL3, C1QTNF4, C1orf115, C1orf74, C22orf39, C2CD2L, C2orf80, C5orf22, CA10, CA4, CACNA1D, CACNA2D1, CACNB2, CACNB3, CACNB4, CACNG1, CACNG3, CALB1, CALM3, CALML3, CAMK1G, CAMK2N2, CAMK4, CAMKK2, CAMSAP1, CAP2, CAPRIN1, CASK, CBLN4, CCDC136, CCDC177, CCDC184, CCDC34, CCDC43, CCDC85A, CCDC85B, CCDC87, CCDC91, CCK, CCKBR, CCNA1, CCNC, CCND2, CCNI, CCNL2, CCNYL1, CD200, CD2BP2, CD8A, CDC123, CDC27, CDC42, CDC42SE2, CDCA5, CDH12, CDH13, CDH8, CDH9, CDK14, CDK20, CDK5, CDK5R1, CDK5R2, CDKN2D, CDKN3, CDS1, CELF4, CEP15, CEP170B, CEP41, CEP68, CEP83, CFAP20, CFAP263, CFC1, CFL1, CHAF1B, CHCHD2, CHCHD6, CHCHD7, CHGB, CHML, CHMP4B, CHRFAM7A, CHRM1, CHRNA4, CHRNB2, CHST9, CIAO1, CIBAR1, CIDEA, CIDEC, CIP2A, CIRBP, CISD1, CISD3, CLBA1, CLEC2L, CLEC4G, CLSTN3, CLTA, CLTC, CMAS, CMSS1, CNIH3, CNKSR2, CNOT9, CNRIP1, CNTN4, CNTN6, CNTNAP2, COA3, COA7, COG8, COL26A1, COMMD9, COPS3, COPS6, COPS7A, COPS8, COQ3, CORO2A, CORT, COX10, COX15, COX4I1, COX5A, COX6C, COX7A2, COX7B, COX8A, COXFA4, CPEB1, CPNE4, CPNE7, CREG2, CRH, CRHBP, CRYM, CS, CSF2RB, CSMD1, CSNK2A1, CTNNA1, CTXN1, CX3CL1, CYC1, CYCS, CYP2E1, CYRIA, CYRIB, CYTH2, CYTH3, DAGLA, DCAF11, DCAF6, DCC, DCLK1, DCTN2, DCTN3, DDA1, DDB1, DDHD2, DDN, DDX10, DDX25, DDX28, DENR, DEPDC5, DGKB, DGKE, DGKI, DHDDS, DHRS11, DHRS7B, DIRAS2, DLAT, DLEU7, DLG3, DLGAP1, DLK2, DLX1, DLX2, DMAC1, DMRTC1, DMXL2, DNAJC18, DNAJC19, DNAJC8, DNM1L, DNMT3A, DOC2A, DOK6, DOP1B, DPCD, DPP10, DPP6, DPP8, DRAP1, DRD5, DRP2, DTD1, DTX4, DUSP2, DUSP3, DUSP4, DUSP6, DYNC1I1, DYNC1LI1, DYNLL2, DYNLT3, EAF1, EBNA1BP2, EBP, EEF1AKMT2, EEF2KMT, EFR3B, EGR1, EGR2, EGR3, EGR4, EID1, EID2, EIF2B3, EIF2S1, EIF3K, EIF4A2, EIF4E, EIF4E2, EIF4E3, EIF4H, EIF6, EIPR1, ELFN1, ELMO2, ELMOD1, ELOC, EMC1, EMC4, EMC9, EML6, ENC1, ENDOG, ENO2, ENO3, ENOPH1, ENSA, EOLA1, EPB41L4B, EPHA10, EPHA3, EPOP, EPS15, ERFE, ERLEC1, ERP29, ETV5, EXOC6, EXOSC5, EXOSC6, F8, F8A1, FABP3, FAM131A, FAM133A, FAM149A, FAM161B, FAM162A, FAM163A, FAM174A, FAM20B, FAM216A, FAM219B, FAM234B, FAM241B, FAM3C, FAM81A, FANCF, FAR2, FARSA, FASTKD2, FAXC, FBLN7, FBXL16, FBXL17, FBXL2, FBXO16, FBXO3, FBXO31, FBXO9, FBXW7, FBXW9, FDX2, FEN1, FEZ1, FFAR4, FGF12, FGF13, FGF14, FHL2, FHOD3, FIBP, FIG4, FKBP1A, FKBP1B, FKBP3, FLRT1, FLYWCH2, FNDC4, FNDC5, FNDC9, FOXB2, FOXG1, FOXP1, FREM1, FREM3, FRMPD2, FRMPD4, FSTL4, FSTL5, FYRD1, G3BP2, GABARAPL1, GABBR2, GABRA1, GABRA4, GABRA5, GABRB2, GABRB3, GABRD, GABRG2, GABRG3, GAD1, GAD2, GALNT11, GALNT13, GALNT14, GALNT9, GALR1, GAP43, GAPDHS, GARIN5A, GDAP1, GET3, GFOD1, GFRA2, GGCT, GLCE, GLIS3, GLMN, GLOD4, GLRA2, GLRB, GLRX5, GLT1D1, GLTPD2, GLYR1, GNAL, GNAS, GNAT1, GNB1, GNB5, GNG2, GNG3, GOLGA6B, GOLGA8F, GOLGB1, GOLT1A, GOSR2, GOT1, GOT2, GPATCH4, GPCPD1, GPHN, GPI, GPR158, GPR176, GPR21, GPR27, GPR61, GPRASP1, GPRASP2, GPX4, GRAMD1B, GRHL1, GRIA1, GRIK1, GRIK2, GRIN1, GRIN2A, GRIN3A, GRM8, GRP, GSG1, GSK3B, GSKIP, GSS, GSTA4, GUCY1B1, GUF1, GULP1, GYPE, HABP4, HACE1, HACL1, HAPLN1, HAS1, HBG2, HBQ1, HCCS, HCN1, HDAC9, HDGFL3, HDIP1, HECTD2, HECW1, HECW2, HIGD1A, HINT1, HIPK4, HIVEP1, HIVEP2, HMGB3, HMGCS1, HMGN3, HMOX2, HNRNPA0, HNRNPD, HNRNPK, HNRNPUL2, HOMER1, HOMER2, HOPX, HPCA, HPCAL1, HPRT1, HRAS, HS6ST2, HS6ST3, HSD11B1L, HSPA12A, HSPB3, HSPBP1, HTR2A, HTR2C, HTR5A, HTR7, HTRA2, IARS1, ICA1, ICAM3, IDH3A, IDS, IFT54, IGF1, IMMT, IMP4, INPP4A, INPP5F, IRGQ, ISCA1, ITFG1, ITPA, JADE1, JAKMIP1, JAZF1, JPT1, KALRN, KBTBD4, KCNA1, KCNAB1, KCNB2, KCNC2, KCNF1, KCNG3, KCNH5, KCNIP1, KCNIP3, KCNIP4, KCNJ11, KCNJ3, KCNK1, KCNK3, KCNMB2, KCNQ2, KCNV1, KCP, KCTD1, KCTD16, KCTD8, KHDC1, KHDRBS1, KHDRBS2, KIF3B, KIF9, KIFAP3, KIFBP, KIRREL2, KLC1, KLHDC3, KLHDC9, KLHL14, KLHL35, KMO, KRT222, KRT5, KTI12, LAGE3, LAMP5, LANCL2, LARGE1, LARP4B, LBH, LCLAT1, LCMT1, LDB2, LDLRAD4, LGALSL, LGI2, LHX6, LIN7B, LINGO1, LMBR1, LMBRD2, LMO3, LMO4, LNP1, LNPK, LNX1, LONRF2, LRATD1, LRFN2, LRPAP1, LRPPRC, LRRC20, LRRC24, LRRC40, LRRC49, LRRC7, LRRC73, LRRC75A, LRRC8B, LRRTM1, LRRTM3, LRRTM4, LRTM2, LSM4, LUZP2, LYRM1, LYRM9, LYSMD2, MACROD2, MAD2L1BP, MAGED1, MAGEE1, MAGEF1, MAGEH1, MAGEL2, MAGI1, MAL2, MANBAL, MANSC1, MAP1B, MAP2, MAP3K4, MAP7D2, MAPK10, MAPK8, MAPK8IP2, MAPK9, MAPT, MARK1, MAST3, MAZ, MB21D2, MCAT, MCHR1, MCHR2, MCM4, MCTS1, MDH1, MDH2, MDP1, ME3, MEA1, MEAF6, MECR, MED10, MED19, MED27, MED31, MED7, MEF2C, METAP1, METTL6, MFN2, MFSD6, MGST3, MICOS13, MINDY3, MLIP, MLLT11, MMD, MOAP1, MOB4, MORN3, MORN4, MPC2, MPND, MPPED1, MPPED2, MPV17L, MRPL1, MRPL15, MRPL2, MRPL28, MRPL30, MRPL37, MRPL54, MRPL55, MRPS12, MRPS18A, MRPS18C, MRPS23, MRPS25, MRPS27, MRPS30, MRPS35, MRPS7, MRTO4, MSANTD1, MSANTD3, MSL1, MSTO1, MTPN, MUC12, MXRA7, MYB, MYCBP2, MYEF2, MYG1, MYO5A, MYO5B, MYOZ2, MYOZ3, MYT1L, MZT1, N4BP3, NAA20, NAB2, NAF1, NALCN, NAP1L2, NAP1L5, NAPG, NAV3, NBEA, NCALD, NDEL1, NDFIP1, NDN, NDRG3, NDRG4, NDUFA11, NDUFA12, NDUFA13, NDUFA5, NDUFA6, NDUFA7, NDUFA8, NDUFA9, NDUFAB1, NDUFAF5, NDUFB1, NDUFB10, NDUFB11, NDUFB2, NDUFB5, NDUFB6, NDUFC2, NDUFS3, NDUFS4, NDUFS6, NDUFV1, NDUFV2, NDUFV3, NECAB2, NECAB3, NECAP1, NECTIN3, NEDD8, NEFL, NEGR1, NEK10, NEK2, NELL1, NETO2, NEUROD6, NFKBIE, NFS1, NFU1, NGEF, NGRN, NHP2, NIPSNAP1, NIT1, NKIRAS1, NLE1, NLK, NME1, NME5, NMNAT2, NMS, NMT2, NMU, NNAT, NNT, NOL4, NOVA1, NPM2, NPPA, NPTN, NPTXR, NPY5R, NRBF2, NRBP1, NRCAM, NREP, NRG1, NRG3, NRGN, NRIP3, NRN1, NRSN1, NRXN1, NRXN3, NSD2, NSF, NSG1, NSG2, NT5C3B, NTM, NTN4, NTNG1, NTPCR, NUAK1, NUDT18, NWD2, NXPH1, NXPH2, NXPH3, OAT, OAZ1, OCA2, OCIAD1, OCIAD2, OGFOD1, OIP5, OLFM1, OLFM3, OPA1, OPCML, OPN3, OR2T34, OR7G3, OSBPL10, OSBPL3, OSCP1, OTUB1, OXCT1, OXGR1, P2RX5, PABIR1, PACSIN1, PAFAH1B1, PAK1, PAK3, PAM, PANK2, PANK3, PAQR9, PARL, PARM1, PBX1, PCDH19, PCDH8, PCDHA1, PCDHA10, PCDHA11, PCDHA12, PCDHA13, PCDHA2, PCDHA3, PCDHA4, PCDHA5, PCDHA6, PCDHA8, PCDHA9, PCDHAC2, PCDHB1, PCLO, PCMT1, PCP4, PCP4L1, PCSK1, PCYOX1L, PDCD2, PDCD2L, PDCD6, PDE1A, PDE6H, PDF, PDHB, PDHX, PDZD11, PEF1, PENK, PEX11B, PEX3, PFDN1, PFKM, PFN2, PGAM1, PGAM5, PGM2L1, PHF14, PI4KA, PIAS2, PID1, PIH1D1, PIKFYVE, PIM2, PIN1, PIP4K2B, PITHD1, PITPNA, PITPNB, PITPNM2, PITPNM3, PJA1, PJA2, PKIB, PKIG, PKM, PLAA, PLAAT1, PLCB1, PLCL2, PLD3, PLEKHB2, PLK2, PLPPR4, PLPPR5, PMM1, PNMA1, PNMA6A, PNOC, POLR2K, POLR3A, POLR3B, POLR3F, POLR3K, POP4, POP7, PORCN, POTEG, PPCS, PPEF1, PPFIA2, PPM1E, PPM1H, PPM1J, PPM1L, PPP1R11, PPP1R14C, PPP1R7, PPP2CA, PPP2R1A, PPP2R2B, PPP2R2C, PPP2R5C, PPP3CB, PPP4R4, PRDM12, PRDX2, PRDX5, PRKACB, PRKAG1, PRKAR1A, PRKCZ, PRKG2, PRKN, PRMT6, PRMT8, PRPS1, PRPS2, PRR4, PRSS16, PRSS2, PRXL2B, PSEN2, PSMA5, PSMB7, PSMC1, PSMC3, PSMD2, PSMD7, PSMD8, PSMG1, PSMG3, PTGES2, PTGFRN, PTP4A1, PTPN3, PTPN5, PTPRN, PTPRN2, PTPRO, PTPRR, PTRH1, PTS, QTMAN, R3HDM1, RAB11A, RAB14, RAB27B, RAB2A, RAB3A, RAB3B, RAB3C, RAB3GAP1, RAB40C, RAB5B, RAB6A, RAB6C, RABEPK, RAD18, RAD51C, RALB, RALBP1, RAN, RANBP1, RARRES1, RASAL2, RASGRP1, RASL10A, RASSF5, RBFOX1, RBFOX2, RBM24, RBM3, RBP4, RBP5, RBSN, RCAN2, RCN2, RCOR2, RDH12, REEP1, RELL2, REX1BD, RFC3, RFK, RFPL1, RFPL2, RGP1, RGS4, RGS6, RGS7, RGS7BP, RHBDD2, RHEBL1, RHNO1, RHOV, RIIAD1, RIMBP2, RIMS1, RIT2, RITA1, RLIG1, RMND1, RMND5B, RNASEH2B, RND1, RNF11, RNF112, RNF128, RNF150, RNF187, RNFT2, RNMT, RNPS1, ROBO2, RPGRIP1L, RPH3A, RPL41, RPP14, RPP40, RPS5, RS1, RTF1, RTN1, RTN3, RTN4R, RTN4RL1, RTP1, RUBCNL, RUNDC1, RXFP1, SAE1, SAMD5, SC5D, SCAI, SCAMP1, SCG2, SCG3, SCG5, SCN2A, SCN3B, SCN8A, SCOC, SCRN3, SCUBE1, SDHAF1, SDHAF4, SEC61A2, SEC63, SEH1L, SELENOH, SERPINA6, SERPINI1, SERTAD4, SERTM1, SEZ6, SEZ6L, SEZ6L2, SFXN1, SGIP1, SGPP2, SHANK2, SHISA9, SHISAL1, SHPRH, SIDT1, SIRT5, SKAP2, SKIC8, SKP1, SLC10A4, SLC12A6, SLC16A14, SLC20A1, SLC25A11, SLC25A14, SLC25A15, SLC25A25, SLC25A27, SLC25A3, SLC25A4, SLC25A40, SLC25A5, SLC25A6, SLC27A4, SLC30A3, SLC30A5, SLC30A9, SLC32A1, SLC35C1, SLC39A10, SLC39A3, SLC39A9, SLC45A1, SLC4A10, SLC4A1AP, SLC60A1, SLC6A17, SLC7A4, SLC8A1, SLC8A2, SLIT1, SLITRK1, SLN, SMAP2, SMARCA2, SMARCA4, SMIM11, SMIM12, SMIM43, SMPD3, SMS, SMYD2, SMYD3, SNAP25, SNAP91, SNAPC5, SNCA, SNCG, SNRK, SNRNP25, SNRPD1, SNU13, SNURF, SNX10, SOBP, SORCS1, SORCS3, SOWAHB, SPA17, SPAG7, SPATA2L, SPATA7, SPCS1, SPEF1, SPHKAP, SPIN2B, SPINT2, SPON2, SPRING1, SPRN, SPRYD3, SPRYD7, SPTAN1, SPTSSB, SRD5A1, SRM, SRPK2, SSBP3, SST, SSTR1, ST3GAL3, ST3GAL5, ST6GAL2, ST6GALNAC5, ST8SIA3, ST8SIA5, STAMBPL1, STAR, STAT4, STAU2, STK24, STK32C, STMN1, STMN3, STOML1, STRAP, STRIP2, STUB1, STUM, STX12, STX1A, STXBP5, STXBP5L, STYK1, SUB1, SUCLA2, SUMO1, SUMO2, SUMO3, SUPT4H1, SURF2, SUSD1, SUSD4, SV2B, SVOP, SYN2, SYNCRIP, SYNGR1, SYNGR3, SYNJ1, SYP, SYT1, SYT11, SYT12, SYT13, SYT16, SYT4, SYT5, SYTL2, TAC1, TAC3, TACC2, TAF6L, TAF9, TAFA1, TAFA2, TAGLN3, TAMALIN, TARBP1, TASP1, TBC1D24, TBC1D7, TBC1D9, TBCC, TBCD, TCEA2, TCEAL2, TCEAL3, TCEAL6, TCEAL7, TCEAL8, TECTA, TENM2, TERF2IP, TFPT, THADA, THOC7, THRAP3, THRB, TIMM10, TIMM13, TIMM17A, TIMM23, TIMM50, TIMM8A, TIMM8B, TIRAP, TKFC, TLN2, TM2D3, TM6SF1, TM7SF2, TMEFF1, TMEM121, TMEM121B, TMEM130, TMEM132B, TMEM132D, TMEM141, TMEM14A, TMEM14B, TMEM150B, TMEM158, TMEM160, TMEM163, TMEM169, TMEM17, TMEM177, TMEM183A, TMEM196, TMEM198, TMEM203, TMEM208, TMEM232, TMEM242, TMEM268, TMEM38A, TMEM59L, TMEM65, TMEM9, TMOD2, TOMM20, TOMM22, TOMM40L, TOMM70, TOR1A, TOX, TPBG, TPGS2, TPI1, TPRG1L, TRAF3, TRAP1, TRAPPC1, TRAPPC13, TRAPPC2L, TRAPPC5, TRAPPC9, TRIM17, TRIM36, TRIM37, TRIM54, TRIM66, TRIM67, TRIM9, TRMT9B, TRPC3, TRUB1, TRUB2, TSFM, TSLIG3C, TSNAX, TSPAN13, TSPAN7, TSPYL1, TSPYL4, TSPYL5, TSR2, TTC3, TTC9, TTPAL, TUBA3C, TUBA4A, TUBB2A, TUBB3, TUBG1, TUBG2, TUBGCP5, TUSC2, TUSC3, TWF2, TXN, TXNDC9, UBASH3B, UBE2D2, UBE2E3, UBE2L6, UBE2M, UBE2N, UBE2NL, UBE2QL1, UBE2S, UBE2T, UBE2V1, UBE2V2, UBL4A, UBLCP1, UBXN6, UCHL1, UCHL5, UGP2, UNC13A, UNC13C, UNC5D, UQCC1, UQCC4, UQCR11, UQCRC1, UQCRC2, UQCRFS1, UQCRH, UQCRQ, UROD, UROS, USP10, USP11, UTP11, VAMP1, VAMP2, VBP1, VDAC1, VDAC2, VEZT, VGF, VIP, VKORC1L1, VLDLR, VMA22, VPS26B, VPS29, VPS53, VRK1, VSNL1, VTA1, VWC2, VXN, WBP11, WDR17, WDR46, WDR54, WIPI2, WNK2, WSB2, XKR4, XPO7, XTBD1, YPEL1, YTHDC2, YWHAB, YWHAE, YWHAG, YWHAH, YWHAZ, ZBTB18, ZC2HC1A, ZC4H2, ZCCHC12, ZCCHC17, ZDHHC23, ZDHHC8, ZFP64, ZMAT2, ZMAT4, ZMIZ2, ZNF215, ZNF25, ZNF512, ZNF534, ZNF697, ZNF707, ZNF721, ZNF774, ZNF790, ZNHIT3, ZNRD2, ZP4, ZSCAN1

Column: 40478_2022_1494_MOESM7_ESM.xlsx-14_datasets-Unnamed_6
Genes (330): AARS1, ABHD13, ACAP3, ACIN1, ADAMTS10, ADAMTS2, ADAMTSL3, ADGRL3, AHNAK, AK9, AMIGO1, ANLN, APBB1, APOC1, APOE, ARFGAP1, ARPP21, ATF4, ATG13, AUP1, BCAR1, BIN1, BTBD2, C11orf68, C1QC, CA2, CACNA1A, CACNB3, CAMK2B, CAMK2D, CARM1, CASKIN1, CCP110, CD163L1, CD63, CD81, CDK16, CDKN1B, CELF5, CELSR3, CEP97, CERS2, CERS5, CGGBP1, CHD5, CHORDC1, CIC, CLCN7, CLDN12, CLDND1, CLIP2, CLUH, COL27A1, COLGALT2, COMMD6, CPE, CPEB2, CPQ, CRTC1, CSF1, CSMD1, CSNK1G2, CSRP1, CXXC1, DBI, DDX17, DEK, DHFR, DLG2, DPP7, DPYSL2, DRD1, DTNA, DUSP8, DVL1, EEF1A1, EEF1A2, EFNB3, ELK1, EPHB6, ERBIN, FAM131B, FAM171B, FANCC, FASTK, FBRS, FBRSL1, FBXL14, FBXL3, FBXO41, FBXO44, FCGBP, FKBP4, FLRT2, FNIP2, FZD1, FZR1, GFAP, GIGYF1, GJA1, GNA11, GOLGA3, GOLGA7B, GPC5, GPR137, GPRASP3, GPRC5B, GPRIN1, GPS2, GPX1, GRAMD2B, GRIK5, GRIN1, GRK2, GSTP1, GTF3C1, GUCY1A2, H2AX, H2AZ2, HEY2, HIPK1, HP1BP3, HRH3, HTRA1, HVCN1, IDS, IFNGR1, IFT140, IL34, INTS11, IP6K1, IRF2BP2, IRS1, IRS2, ITGB4, ITGB8, ITPKB, JTB, JUND, KAT8, KCNK12, KCTD17, KCTD4, KIF3C, KIFC2, KIFC3, KMT2B, KNDC1, LAMP1, LARP7, LETM1, LGALS3BP, LHFPL3, LIFR, LIN7C, LINGO1, LMO3, LMTK3, LRCH2, LRFN1, LRP3, LRRC4B, LRRN2, LZTS2, MACIR, MAF, MAF1, MAP1S, MAP2K2, MAP2K7, MAP4K5, MARCKS, MBOAT7, METTL26, MGAT3, MID1IP1, MIDEAS, MIEN1, MLLT6, MLST8, MRAS, MRPS6, MT1E, MT1M, MT2A, MTSS2, MYO10, MYO1E, NACA2, NCAM2, NCS1, NEGR1, NKX6-2, NLGN3, NPAS2, NPNT, NR2F1, NXN, OLIG1, PALM, PCBP1, PCDH10, PDGFRA, PDZD4, PER1, PHF3, PI4KB, PIAS4, PIM3, PIP5K1C, PISD, PLCE1, PLEC, PLEKHA5, PLXNB1, PNISR, PNPLA6, POLG, PPA1, PPFIA3, PRKD1, PRNP, PRRC2C, PSD, PTCH1, PTMA, PTPA, PTPRG, PTPRN, QDPR, QRICH2, RABL6, RACK1, RAD21, RALYL, RAMP1, RASD2, RASGEF1B, RBM14-RBM4, RBM48, RDX, REEP2, REST, RFNG, RGS6, RHOBTB3, RHPN1, RNF208, RPL30, RPL35, RPL5, RPL7A, RPLP1, RPS19, RPS2, RPS27, RPS28, RRBP1, RTN2, RTN4RL2, SCRT1, SELENOP, SEMA6B, SEPTIN8, SESN3, SETD1A, SH3GL1, SH3YL1, SHC2, SLC17A7, SLC1A5, SLC26A3, SLC35B2, SLC38A2, SLC6A15, SLITRK5, SMG5, SNCA, SNPH, SNTG1, SOX10, SOX8, SPATA2, SPEN, SPP1, SPTB, SRSF6, SSBP4, ST6GALNAC6, STK11, SUN2, SVIP, SYN1, SYNM, SYTL4, TLE4, TMBIM6, TMCC2, TMED10, TMEM145, TMEM259, TMT1A, TNFRSF25, TNK2, TOPORS, TPD52L2, TRIM28, TRIM47, TRIM8, TSC22D3, TSC22D4, TTC33, UNKL, USF2, VCAN, VEZF1, VSIG4, VWA1, WBP2, WDR82, WSCD2, XPO5, YPEL1, ZBED11, ZBTB44, ZC3H7B, ZDHHC8, ZFP36L1, ZNF273, ZNF91

Column: 40478_2022_1494_MOESM7_ESM.xlsx-14_datasets-Unnamed_7
Genes (687): ABRACL, ACP2, ACTG1, ACTR2, ACYP1, ADHFE1, AFAP1, AGPAT4, AHI1, AKIP1, AKR1A1, AKR1E2, AMT, ANKUB1, ANO10, AP1S2, AP3S1, AP4M1, APOBEC4, ARHGEF10, ARL3, ARL4A, ARL4D, ARPC1A, ARPC3, ARPC5L, ARSG, ARSI, ARV1, ASAH1, ASAP2, ASCC2, ASMTL, ATAD2, ATF6B, ATG14, ATIC, ATP13A4, ATP1B3, ATP5IF1, ATP5MC1, ATP5MC2, ATP5MC3, ATP5MG, ATP5MJ, ATP5PF, ATP6AP2, ATP6V1B2, ATP6V1D, ATP6V1F, ATP6V1G1, ATP8B1, AURKAIP1, BCAS2, BCKDK, BCO1, BEX1, BEX2, BEX3, BEX4, BEX5, BLVRA, BOLA1, BOLA3, BORCS5, BRINP2, BRK1, BTF3, C19orf53, C1orf54, C6orf136, CABLES1, CACNA1D, CALY, CAPRIN2, CARNS1, CBY3, CCDC102B, CCDC12, CCDC24, CCDC47, CCDC82, CCK, CCNDBP1, CCNH, CCNYL1, CCS, CCZ1B, CEMIP2, CES4A, CFAP36, CFAP69, CHAC2, CHCHD10, CHCHD2, CHCHD5, CHGB, CHN1, CIAO1, CIRBP, CISD1, CLDN16, CLTA, CMC2, CNOT10, CNTNAP2, COA3, COA4, COL9A3, COPG2, COPS6, COPS7A, COPS8, COX4I1, COX5A, COX6C, COXFA4, CRBN, CSTB, CYB5R1, CYCS, CYP4X1, DAPK2, DBF4B, DCTN2, DCTN3, DDRGK1, DDT, DDX1, DHDDS, DIO2, DLD, DLGAP1, DMAC2L, DMKN, DNAJC17, DNAJC18, DNAJC30, DNAJC5G, DNM1L, DPCD, DPF3, DPH7, DPY30, DRC9, DSCC1, DSTN, DUOX1, DUS3L, DUSP6, DYNC2LI1, DYNLL1, DYNLT1, DYNLT5, DZANK1, EAF2, EAPP, EBNA1BP2, EEF1B2, EFCAB6, EGR1, EID1, EID2B, EIF1B, EIF2B1, EIF3K, EIF3M, EIF4E1B, ELOC, ELOVL6, EMC2, EMC3, EML1, EML6, ENDOG, ENDOV, ENTPD3, ENY2, EPHX2, EPSTI1, ERH, ERP29, ETFRF1, EVA1C, EXOC1, EXOG, EXOSC1, FAHD2B, FAM162A, FAM229B, FARSB, FASTKD2, FBF1, FBLN7, FBXO2, FIS1, FKBP1B, FMNL3, FNDC3B, FOXRED1, FRMD4A, FUCA2, GABARAPL2, GADD45A, GADD45B, GALNT15, GALR1, GAP43, GARNL3, GART, GATAD1, GCLC, GCSH, GGH, GLMN, GNG3, GOLT1B, GOPC, GOT1, GPANK1, GPATCH2, GPATCH4, GPCPD1, GPI, GPM6A, GPR137B, GPR158, GPRASP1, GREB1L, GRIA2, GRIK4, GRM3, GRM7, GSS, GSTA4, GTF2H3, GYG2, H3-3B, HADHB, HAGH, HDDC3, HEATR5B, HGSNAT, HINT1, HIPK4, HLA-DQB1, HMBS, HMGN3, HMGN4, HMGXB4, HNRNPU, HSD11B1, HSD17B12, HSPB3, HTATSF1, HUNK, ICA1, IDH2, IFIT1, IFIT3, IFT22, IGBP1, IL18, IL1RAPL1, IL36R, IMP4, INTS6L, INTU, IQCH, IQCK, IQGAP1, ISCU, ITGA2, ITM2A, JARID2, JPT1, KCNH5, KCNH8, KCNIP1, KCNIP4, KCNK4, KCTD7, KIF9, KIFBP, KRAS, KYAT3, LAGE3, LAMP5, LAMTOR2, LAMTOR5, LCMT1, LDB3, LETMD1, LGALS1, LIN7B, LPCAT3, LRRC39, LRRC7, LRRC75A, LSM10, LSM2, LSM3, LSM8, LURAP1, MAGEF1, MAGOH, MAMDC2, MAP2K4, MATCAP1, MAX, MCF2L2, MDH1, MEAF6, MECR, MED10, MED11, MED29, MED31, MESD, MEST, MGST3, MICOS13, MIEN1, MKKS, MLLT11, MPC2, MPPE1, MPV17, MRNIP, MRPL14, MRPL15, MRPL18, MRPL20, MRPL22, MRPL24, MRPL27, MRPL36, MRPL43, MRPL51, MRPL55, MRPL57, MRPL58, MRPL9, MRPS12, MRPS16, MRPS21, MRPS25, MRPS35, MRRF, MRTO4, MSRB1, MTF2, MTHFD1, MTMR9, MTR, MTRES1, MYL12B, MYO15B, MYO1E, MYO5C, NAA20, NAE1, NAMPT, NANS, NAP1L5, NASP, NBN, NCBP2AS2, NDUFA1, NDUFA12, NDUFA5, NDUFA8, NDUFAF8, NDUFB5, NDUFB6, NDUFB9, NDUFS3, NDUFS4, NDUFS5, NDUFS6, NECAP1, NEDD9, NEK9, NEURL2, NHLRC3, NIF3L1, NIT1, NKPD1, NOP10, NOP56, NPC1, NPDC1, NPM3, NR4A1, NR4A2, NRDC, NRGN, NRN1, NSMCE1, NTAQ1, NTMT1, NUBP1, NUDT2, NUDT5, NXPH2, OCIAD1, ORC3, OXLD1, PAAF1, PAK1, PALM2AKAP2, PARK7, PARL, PCED1B, PCP4, PCSK1, PDAP1, PDE6B, PDE8A, PDHA1, PDK3, PDSS1, PDZD11, PEBP1, PEBP4, PEX11B, PEX5L, PHB1, PHLDB2, PHYKPL, PIGL, PIGZ, PIK3C2A, PIK3C2B, PIP4K2A, PLA2G4A, PLAGL1, PLD1, PLEKHB2, POLR1G, POLR2K, POLR3F, POLR3K, POP1, POP5, POP7, PPA1, PPIH, PPIL3, PPP1R12B, PPP1R2, PRDM5, PRDX5, PREX2, PRKAG1, PRMT3, PRMT8, PRR13, PSMA5, PSMA7, PSMB6, PSMB7, PSMC1, PSMD7, PTPDC1, PTPN14, PTRH1, PTS, QRSL1, QTRT2, RAB11A, RAB11FIP4, RAB1A, RAB3A, RAB3IP, RAB5A, RABEPK, RABGAP1L, RAD51B, RALGAPA2, RAN, RANBP1, RAPH1, RASGRF1, RBP5, RDH11, RECK, RFLNA, RGS4, RHOV, RIC1, RIN3, RIPK1, RITA1, RLBP1, RMND1, RNF149, RNH1, RORA, RPAIN, RPH3A, RPL15, RPL26L1, RPL29, RPL36AL, RPP25L, RPP38, RPRML, RPUSD3, RTCB, RTF1, RTL8C, RTN4, S100A6, SAMD9L, SAP18, SAT1, SCAND1, SCG5, SCNM1, SCRN2, SCUBE3, SDHAF3, SEC14L5, SEC61B, SEMA3B, SEPTIN11, SF1, SF3B5, SFXN4, SGTB, SH3GL2, SH3TC2, SHFL, SKIC8, SLC13A3, SLC25A29, SLC25A37, SLC25A45, SLC25A5, SLC35B1, SLC35D4, SLC35H1, SLC5A11, SLC6A11, SLCO1C1, SMURF2, SNAI3, SNAP25, SNAPC1, SNCG, SNRNP25, SNRPA1, SNU13, SNUPN, SNX29, SNX9, SOD1, SORCS2, SPAG7, SPAG8, SPARCL1, SPCS1, SPDYE3, SPDYE5, SPG11, SPTSSB, SRGAP3, SRP14, SRPK1, SSR2, SST, STAT4, STMN1, STMN2, STX6, SUB1, SUCLG1, SUMF1, SUMF2, SUPT4H1, SV2C, SVOP, SYNC, SYT1, SYTL3, TAC4, TAF11, TAF15, TAF7, TAF9B, TARBP1, TATDN3, TBC1D12, TBCCD1, TBP, TCEAL2, TCEAL4, TCEAL5, TCEAL6, TCEAL7, TCEAL8, TCF7L1, TCF7L2, TCHP, TEFM, TENT2, TESK2, TGFB1, TIMM10, TIMM8B, TIMP3, TM7SF3, TMEM14A, TMEM175, TMEM178B, TMEM208, TMEM223, TMSB4X, TNFRSF18, TNFRSF1B, TNIK, TOX4, TP53TG5, TPK1, TPM3, TRAPPC1, TRAPPC13, TRAPPC4, TRIR, TRMT10B, TRMT112, TRNT1, TRPC3, TRUB2, TSEN2, TSLIG3A, TSPAN7, TSR2, TTC8, TTF1, TUBA4A, TUBB2A, TUBB4B, TUBG2, TUBGCP5, TXK, UBC, UBE2V2, UEVLD, UFC1, UFL1, UQCR10, UQCRC2, UQCRH, UQCRHL, USE1, UST, VDAC3, VMA22, VPS29, VSNL1, WDR54, WSB1, XPC, XPO4, XRCC6, YWHAH, ZC3HAV1, ZFAND2A, ZFP37, ZKSCAN1, ZNF160, ZNF169, ZNF226, ZNF423, ZNF428, ZNF44, ZNF565, ZNF593, ZNF611, ZNF684, ZNF717, ZNF75A, ZNF790, ZRANB3, ZSCAN18

Column: 40478_2022_1494_MOESM7_ESM.xlsx-14_datasets-Unnamed_8
Genes (180): ACVR2A, ADCY8, ADGRB3, ADGRV1, AKAP19, ALCAM, ANGPTL1, ANO3, ARHGAP18, ATP1B1, ATP5MJ, B3GAT2, BBIP1, BEX3, BRINP3, CA10, CADM2, CADPS2, CAPS2, CCNI, CDH10, CDH12, CDH18, CDH20, CDH8, CDKL1, CHRM2, CHRM3, CLDN11, CNTN5, CNTNAP3B, COCH, CRACD, CRLF3, CSMD1, CTNNA1, CTNNA3, DLC1, DLG2, DOCK4, DOK6, DPP10, DPYD, DRC2, DSE, EPB42, EPHA5, EPHA7, ESRRG, FAM110B, FAM153A, FILIP1L, FTH1, FUT9, GAB1, GABRB1, GALNTL6, GPR75-ASB3, GRB14, GREB1L, GRID2, HS3ST5, HS6ST3, ITGA9, ITPR2, KANSL1L, KCNH5, KCNT2, KCTD8, KDM7A, KHDRBS2, LMO3, LRMDA, LRP4, LRRC4C, LRRTM4, LSAMP, LUZP2, MAK, MALRD1, MAML2, MAP2K1, MGST1, N4BP2L2, NAIP, NECTIN3, NKAIN2, NPAS3, NRG1, NRP1, NRXN3, NTM, NTNG1, OLFM3, P2RY14, PALLD, PAPPA2, PARG, PCDH11X, PCDH11Y, PCDH15, PCDH9, PCP4, PCSK5, PDE1A, PDE5A, PDE8A, PDXDC1, PHF11, PIP4K2A, PLP1, PLXDC2, PPFIBP1, PPP2R2B, PRKD1, PTCHD4, PTGR1, PTPRD, PUS7L, RAB3B, RALYL, RAPH1, REDIC1, RELN, REV3L, RGS6, RNF111, ROBO1, RPL10, RPL21, RPL41, RPL7, RPS14, RUNX1, SCN1A, SEMA3C, SEMA5A, SEMA6D, SET, SLC12A2, SLC44A5, SLIT2, SLIT3, SNRPN, SNTG2, SOD2, SPAG16, SPDYE2, SPDYE3, SPDYE5, SPOCK3, SRGAP1, SRGAP2, SRGAP2B, SRPK1, SRSF5, ST6GALNAC5, SYT17, TBC1D19, TCF12, TCF24, TF, TIMP3, TLE4, TLL1, TMSB10, TOM1L1, TRPC6, TRPS1, UBE3A, VWA8, VWC2L, XPO5, YWHAH, ZFPM2, ZNF385B, ZNF565, ZNF804A, ZNF804B, ZNG1E

Column: 40478_2022_1494_MOESM7_ESM.xlsx-14_datasets-Unnamed_9
Genes (265): ABCA7, ACAP3, ACTN4, ACTR1A, ADAM11, ADAP1, ADGRA1, ADGRB1, ADGRB2, ADGRL2, AGAP2, AGBL1, AGPAT1, AGRN, AP2S1, ARFGAP1, ARHGAP18, ARHGDIA, ARHGEF25, ARL17B, ARPP19, ARPP21, ATP2B2, ATP6V0B, ATXN7L3, B3GAT1, BAIAP2, BCL11B, BCR, BOD1L1, BRSK1, BRSK2, C1orf115, CA10, CABP1, CADPS2, CAMK1D, CAMK2A, CAMK2B, CAMTA2, CDH13, CDIP1, CDK5R2, CDKN2D, CEND1, CHD5, CHGA, CHN2, CIRBP, CLIP3, CLSTN3, CLU, CNTN6, CPLX1, CPLX2, CPNE5, CPNE7, CSGALNACT1, CXXC5, DGKB, DGKZ, DHFR, DIRAS1, DLG4, DNAJC5, DOC2A, DPP7, DUSP8, DYNLL2, EEF1A2, EEF1D, EFHD2, EGFL7, ELAVL3, ENSA, ENTPD6, EPHB6, ETV5, FAAH, FSTL4, FXYD7, GALNT17, GALNT9, GALNTL6, GMFB, GOLGA7B, GPC5, GRIN1, GRK2, GTF3C1, GUK1, H2AZ2, HNRNPH2, HNRNPL, HPCA, HS3ST2, HSD17B12, HTR2C, ICAM5, INF2, INPP4B, INTS1, IPCEF1, JUND, KCNC2, KCNQ2, KCNQ5, KCTD17, KCTD8, KDM4B, KIF26B, KIFC2, KIRREL3, KNDC1, LDB2, LIMK1, LMO3, LMTK1, LRFN4, LRRC4B, LZTS1, MAMLD1, MAPK11, MAPK3, MAPK8IP1, MAPK8IP3, MARCKS, MAST3, MAZ, MCHR2, MEF2C, MEF2D, MEIS2, MEIS3, MGAT3, MMP17, MPPED1, MRPL41, MT-CO1, MT-CO2, MT-CO3, MT-CYB, MT-ND1, MT-ND2, MT-ND4, MT-ND4L, MTPN, MVD, NAP1L3, NAT14, NCS1, NECTIN3, NELL1, NEURL1, NEUROD2, NFIX, NOVA2, NOXA1, NPIPB11, NPTX1, NPTXR, NRGN, NRSN2, NRXN2, NSMF, NTM, NUCKS1, NUDT21, NWD2, OLFM2, PABPN1, PDZD4, PER1, PHYHIP, PLPPR2, PLXNA4, PNMA3, PODXL2, PPP1R9B, PPP2CB, PPP5C, PRP4K, PRPF19, PSD, PTK2B, PTMS, PTPN13, PTPN5, PTPRN, PYGB, RAB11B, RAB40C, RANGAP1, RGS4, RHBDD2, RHOBTB2, ROBO2, RPH3A, RPL31, RPS6KB2, RTL8C, RTN4RL1, SCN2B, SDC3, SEC24D, SEMA6B, SGTA, SH3GLB2, SHC2, SHISA7, SIRPA, SLC17A7, SLC22A10, SLC25A29, SLC35F3, SLC6A17, SLC6A7, SLC6A8, SLC7A5, SLC8A2, SLC9A6, SNTB2, SPARCL1, SPOCK1, SPTBN2, SRCIN1, ST6GALNAC6, STK11, STRN4, SULT4A1, SUMO3, SYN1, SYN2, SYNGR3, SYNPO, SYT4, TCERG1L, TET3, THRA, TMEM132D, TMEM59L, TMEM63B, TMTC2, TOLLIP, TRHDE, TSPYL1, TSPYL2, TTYH3, TUBA1B, TUBA4A, TUBB4A, TUBB4B, UBE2M, UQCRB, USP11, VGF, VIPR1, VPS28, WDR82, WFS1, ZBTB7A, ZMIZ2, ZNF133, ZNF316, ZNF804B
